Paper: PMC11162040
Gene lists read by software from the paper's tables and supplementary files (Rummagene). Names were converted to human gene symbols, whatever the organism studied; row order is not kept.

Column: 12951_2024_2570_MOESM2_ESM.docx-1-Gene
Genes (5): ACTB, HSPA1A, IL6, MRC1, SOD2
